Paper: PMC9412602
Gene lists read by software from the paper's tables and supplementary files (Rummagene). Names were converted to human gene symbols, whatever the organism studied; row order is not kept.

Column: nutrients-14-03258.nxml--Nearest_Gene
Caption: of the relationship between SNPs and iron status parameters and HF are shown in **Table 1**  The characteristics of SNPs and their associations with exposures and HF *SEHFE (C282Y)HFE (H63D)TMPRSS6 (V736A)WDR75–SLC40A1ABOTEX14TFTFR2TFRCNAT2ARNTLFADS2
Genes (8): TFRC, TFR2, BMAL1, ABO, TF, NAT2, TEX14, FADS2
